Gene lists read by software from the paper's tables and supplementary files (Rummagene). Names were converted to human gene symbols, whatever the organism studied; row order is not kept.

Genes (5): ASNS, ATCAY, CAD, FPGS, GLUL
Column: jcm-12-02243.nxml--Gene_ID
Caption: 2D,E. Then, based on the correlation coefficient and expression values of the five genes (**Table 2**)  The detailed information of five glutamine-related genes for the prediction modelATCAYGLULASNSCADFPGS

Paper: PMC10056698
